Paper: PMC9442789
Gene lists read by software from the paper's tables and supplementary files (Rummagene). Names were converted to human gene symbols, whatever the organism studied; row order is not kept.

Column: pr2c00281_si_004.xlsx-Shared_prey-Go_et_al_2021
Caption: pr2c00281_si_004.xlsx
Genes (290): SYNM, ATL1, JPH1, SNRPD1, LNPK, ELOVL2, HM13, VAPA, WDR41, ESYT2, USP7, TMEM38B, SYNE2, UBE2J1, KIDINS220, APBB1, USE1, CSNK2B, VANGL1, LMNB2, MXRA7, LONP1, PARP16, PPAN-P2RY11, GPAT3, YIF1A, ARF1, PTPN1, RTN4, ACBD3, SLC30A6, UFL1, TCHP, GOLGA5, GOLGA3, VPS13A, CYB5A, SLMAP, CLCC1, TRIP11, C2CD2L, ACBD5, FNDC3A, GBA2, SMPD4, SEC22B, UBXN4, EBAG9, CCDC77, STBD1, AHCTF1, SLC4A7, GRAMD1A, TBL2, AAAS, WFS1, USP9X, ST7, ATP2A2, RAB7A, ARFGAP2, NUP50, REEP2, NFXL1, SEC31A, H3-3A, ITPR2, RABL3, TRPM7, POLRMT, MOSPD2, NSDHL, TAOK2, SCD5, BET1, GRAMD1B, SOAT1, PDXDC1, SUCO, DNAJC1, EMC8, ITPRID2, SEC63, PLXNB2, TMEM9, NOTCH2, FAF2, TMCC3, TUBA1A, FKBP8, ARCN1, RINT1, DSC2, VAPB, LMNB1, STIM1, NUP133, TP53I11, CYP51A1, MIB1, KTN1, TMEM201, OSBPL11, VMP1, RAB3GAP1, ITPR3, COPA, JAG2, CDKAL1, SNAP47, POM121, GRAMD4, NUP153, ARL6IP5, TAPT1, TNRC6A, AUP1, SLC33A1, GOSR2, SNX19, TOR1AIP2, CHMP2B, BTN3A3, SEC23IP, SYNE1, NOC2L, UBXN8, STIM2, NUP42, VANGL2, FAM114A2, C9orf72, SENP2, STX5, LEMD3, SENP1, SUN1, ATF6, ZMPSTE24, MBOAT7, SLC9A1, PDZD8, NUP107, TUBG1, TMEM214, CDK5RAP3, SLC25A1, PREB, SMCR8, POM121C, ANO6, MTDH, CLCN7, PKMYT1, SPTLC1, CSNK1A1, CKAP4, PTPN2, VEZT, ARHGAP1, VMA12, STX18, OSBPL8, RETREG1, CEPT1, DHCR7, TTF2, LMF2, CDCA3, POR, REEP4, INF2, DOLPP1, ANO8, PGRMC1, BCAP31, SEC24A, ITPR1, KCNB2, PRPF6, GORASP2, CANX, SNAP29, RPN1, MMGT1, TMX4, TMPO, ADCY9, ALDH3A2, DHRS7, ATP6AP2, NUP155, SLC12A2, ANO10, SSR1, PALD1, SCYL1, SRP72, UBIAD1, TYW1, ZW10, DDRGK1, DIP2A, BRI3BP, VPS13B, TMEM209, COPG2, SYAP1, LSG1, NUP35, ZC3HAV1, MACO1, GPHRA, PIGU, ITGB1, YKT6, LMAN1, ATP1A1, VRK2, LZTS2, ACSL3, SLC25A3, IGF2R, USO1, SRPRB, USP33, PLK1, ARFGAP3, LTAP1, MIA3, STT3B, ATP2B1, TEX264, NUP98, HMOX2, RTN3, LRRC59, USP20, NDC1, CLMN, CC2D1A, EIF2AK3, PDE3B, CISD2, DDX24, CHMP7, NUP160, DSG2, TRIM13, GOLGA2, NBAS, PGRMC2, RRBP1, GPAT4, FRAS1, RTN1, DNAJC16, COPG1, SRP54, CHML, LRWD1, RAB3GAP2, MBOAT2, FAM169A, STT3A, TMEM131L, TMX1, SEC24B, ESYT1, TMEM131, SCFD1, SYNE3, LMNA, CCDC47, GGT7, TEX2, SND1, SRPRA, LBR, AGPAT1, CAMLG, GLE1, TOR1AIP1, ANKLE2, EHBP1, TMEM109, ATP13A1, SEC16A, TACC1, CYB5B

Column: pr2c00281_si_004.xlsx-Shared_prey-Present_study_and_Go_et_al_2021
Caption: pr2c00281_si_004.xlsx
Genes (43): NDC1, TOR1AIP1, VMP1, SLC30A6, REEP4, BET1, LBR, SCYL1, VAPA, SLC25A1, GPAT3, ALDH3A2, EBAG9, AAAS, SUCO, CYB5B, DNAJC16, ITGB1, SLC25A3, STX5, ZMPSTE24, TMX4, CLCC1, TMPO, PKMYT1, GOLGA5, LRRC59, CYP51A1, TMEM209, CANX, LEMD3, VRK2, ACBD3, EIF2AK3, TMEM201, SUN1, GPHRA, ANO8, RABL3, LNPK, PIGU, SEC22B, RAB7A

Column: pr2c00281_si_004.xlsx-Shared_prey-Muller_et_al_2020
Caption: pr2c00281_si_004.xlsx
Genes (53): SRPRB, RTN4, JAGN1, APOL2, ACBD3, SSR1, SRPRA, EPHX1, TMEM214, LMAN2L, LSS, TM9SF2, DDRGK1, BCAP31, CPD, ZMPSTE24, LAMP2, CYB5R3, C2CD3, CYC1, CLPTM1L, ENTPD1, GALNT2, VAPA, LRRC59, EMC2, GOPC, ANXA6, CANX, LAMP1, SPTBN2, M6PR, CPT1A, TFRC, ITGB1, LMAN2, VDAC1, TOR1AIP1, TMX1, MYOF, LMNB1, HMOX1, ECE1, IGF2R, TMX3, EXOC7, POR, ARL6IP5, LMNA, TMPO, PDXDC1, TMEM43, SEC61B

Column: pr2c00281_si_004.xlsx-Shared_prey-Present_study_and_Muller_et_al_2020
Caption: pr2c00281_si_004.xlsx
Genes (9): TOR1AIP1, TMEM43, ACBD3, ITGB1, LRRC59, ZMPSTE24, TMX3, VAPA, CANX

Column: pr2c00281_si_004.xlsx-Shared_prey-Moser_et_al_2020
Caption: pr2c00281_si_004.xlsx
Genes (44): CEP135, PLK1, XRN1, EPB41L3, CKAP2L, TPX2, LSG1, NSFL1C, PHLDB2, PSMD1, CKAP2, MAP4, SGPL1, TACC1, PLEKHA5, RRBP1, SPATS2L, RANGAP1, TOR1AIP1, KTN1, VAPB, ZC3HAV1, DDX10, TXNL1, LUZP1, POLDIP3, TANC1, EIF4B, BAG3, CTTN, MACO1, KIF14, RTN4, KIF2C, PDLIM4, STX5, SQSTM1, EMD, EIF5, VAPA, PRPF6, CEP131, DNAJB1, ATXN2L

Column: pr2c00281_si_004.xlsx-Shared_prey-Present_study_and_2_others
Caption: pr2c00281_si_004.xlsx
Genes (7): ITGB1, ACBD3, ZMPSTE24, VAPA, TOR1AIP1, CANX, LRRC59
